Paper: PMC12470516
Source: Rummagene, which extracts columns of genes from supplementary tables. Genes are given as human symbols even where the study used another organism, and not in the table's order.

Column: jcm-14-06531.nxml-Table_3-Unnamed_0
Genes (5): HGS, MCAT, SERPINB1, SI, SMPD1
